Gene lists read by software from the paper's tables and supplementary files (Rummagene). Names were converted to human gene symbols, whatever the organism studied; row order is not kept.

Genes (7): CD200R1 CD274 CD276 CD47 CTLA4 KLRC1 TIGIT
Column: fimmu-13-1081546.nxml--Immune_checkpoints
Caption: a phase II trial. Relatlimab, a LAG-3 inhibitor, has also entered clinical trials ( **Table 2**)  Clinical trials of CAR-NK cell and immune checkpoint inhibitor therapiesPD-1PD-L1TIGITCTLA-4NKG2ATIM-3LAG-3CD200RCD47B7-H3

Paper: PMC9892943
